Gene lists read by software from the paper's tables and supplementary files (Rummagene). Names were converted to human gene symbols, whatever the organism studied; row order is not kept.

Genes (43): MAP4K5, CAND2, RRN3, RBMS3, PXK, ACSL4, FCHO2, CASP8, FREM2, VPS13C, KIAA0825, AGO3, B3GNT2, NPIPB5, FGFR1OP2, PARP14, TRIM38, LMO3, KDM5D, EPB41, TRIM22, TRIM68, DOP1A, XAF1, SYT17, HOOK3, SPART, CHST15, FST, FILIP1L, ODF2L, ERCC6L2, KIF16B, SMAD5, ZMYM4, GMNC, ARHGEF38, BTN3A2, SNX13, STAT1, IFI44, LRRK1, EML4
Column: 41392_2023_1511_MOESM2_ESM.xlsx-E6b_Regulatory_unit_top_genes-Unnamed_1168
Caption: to various clusters using well-established sets of marker genes (Fig. 3c and Supplementary Data **1**)  Supplementary Data 1

Genes (44): FOXRED2, RBMS3, ADAMTS6, PDE1A, RADX, FUT1, FHIP1A, TUBG2, OGN, CALD1, ACSS3, AKAP12, TGFB3, TCF21, BAG2, CHEK1, GSTM5, PBX3, ZNF213, ZNF181, ZNF367, SUV39H1, OSBPL5, CHRNA7, FILIP1L, PKIA, CHST14, HAAO, SLC24A3, CPXM2, PTPRG, SYNPO2, MT1G, TNFRSF11B, CTRB1, SEC16B, ARID5B, FAM25A, ARHGEF15, FERMT2, ADAM12, KCTD21, PKD2, SOX6
Column: 41392_2023_1511_MOESM2_ESM.xlsx-E6b_Regulatory_unit_top_genes-Unnamed_1169
Caption: to various clusters using well-established sets of marker genes (Fig. 3c and Supplementary Data **1**)  Supplementary Data 1

Genes (44): FMNL2, RNPEPL1, CCSAP, CTSD, INAFM1, WSB2, VEGFB, DNASE1L1, PTPN18, CTSB, TGOLN2, TAF10, ANK2, SORT1, CRTAM, HS1BP3, SERF2, BRI3, ATF5, TIFA, RAPGEF6, ARHGEF6, USF2, LZTR1, ARSB, SDC3, PCNX1, PKD2L1, BLOC1S3, NTAN1, TMEM138, SP5, ARAP1, GALC, HPD, AMZ1, MPND, IQSEC1, RRAGD, CD36, HEMK1, STAT5A, ALG9, SNX11
Column: 41392_2023_1511_MOESM2_ESM.xlsx-E6b_Regulatory_unit_top_genes-Unnamed_1170
Caption: to various clusters using well-established sets of marker genes (Fig. 3c and Supplementary Data **1**)  Supplementary Data 1

Genes (47): COL6A3, TCF21, CAPN11, S1PR1, THBS1, FILIP1L, BCHE, DCN, ADH1B, ADRA1A, AEBP1, IL34, PLCXD3, FBLN2, PLPP1, MON1A, HOXA5, RBMS3, SHROOM1, HEG1, SNAI2, PALM2AKAP2, CCM2L, MOXD1, NNMT, CALCRL, ZNF467, NDNF, KANK3, HEMK2, C1S, MYH10, RGCC, ADGRG6, GRPEL1, C1R, TNXB, ZNF614, A2M, LIFR, ITGA5, ABCG2, PRELP, C7, LTBP1, ALKAL1, CFD
Column: 41392_2023_1511_MOESM2_ESM.xlsx-E6b_Regulatory_unit_top_genes-Unnamed_1171
Caption: to various clusters using well-established sets of marker genes (Fig. 3c and Supplementary Data **1**)  Supplementary Data 1

Genes (42): OSBPL10, ANPEP, SETBP1, MARF1, ZKSCAN8, ZXDA, ZNF304, SMAD3, GPATCH1, ROCK2, MUC16, ARFGEF1, TNPO2, ZBTB16, NEDD4L, MYSM1, TTC6, NBPF1, ZNF37A, TNRC18, SLC26A2, ADCY2, NOL4L, ILRUN, ZFHX3, EIF2AK1, CARD11, PCGF1, CDC42BPA, POLR3A, DMGDH, KDSR, EPN2, SLC12A9, KLHL20, RAB37, NSUN3, FBXL17, RAB33B, PRKAA2, ITPKB, BTBD2
Column: 41392_2023_1511_MOESM2_ESM.xlsx-E6b_Regulatory_unit_top_genes-Unnamed_1172
Caption: to various clusters using well-established sets of marker genes (Fig. 3c and Supplementary Data **1**)  Supplementary Data 1

Genes (48): H1-1, EXOSC10, MIS18BP1, HMGN2, GLI3, MIF, RFWD3, H1-5, CD226, H1-4, ASF1B, TMEM187, ATAD5, USP1, CEP57L1, H2AC12, LBR, CCDC14, FANCM, IPO13, E2F8, KNL1, H2AZ2, TMPO, ZC3H6, H1-3, ECT2, STAG2, MORC4, SCRIB, PRKDC, ADAMTS14, THAP1, ZNF3, CFAP97, DPY19L2, BRCA1, PEG10, GEMIN2, CBX5, TMEM138, BTBD8, CCHCR1, CDCA5, HAUS3, HMSD, NCAPG2, MPHOSPH9
Column: 41392_2023_1511_MOESM2_ESM.xlsx-E6b_Regulatory_unit_top_genes-Unnamed_1173
Caption: to various clusters using well-established sets of marker genes (Fig. 3c and Supplementary Data **1**)  Supplementary Data 1

Genes (46): ZNF200, ZNF540, ZNF100, ZNF510, BRWD1, SHBG, PDE4D, CHD2, UGGT2, ZNF257, TRPV3, HRC, PRRC2B, HIRA, KLHL23, METTL18, PCGF1, CCDC92, FMC1-LUC7L2, SYNE2, ZNF669, ZNF419, TUBGCP5, SLC9C2, PHF3, RASSF9, SLC39A10, KMT2A, SMN1, DSC3, OPA3, WNK4, MED14, TIGD6, TMEM131L, TUT4, PHIP, PRP4K, ARHGEF11, SALL2, SLC6A4, PKD2, MBP, THAP6, SDCCAG8, PRKCI
Column: 41392_2023_1511_MOESM2_ESM.xlsx-E6b_Regulatory_unit_top_genes-Unnamed_1174
Caption: to various clusters using well-established sets of marker genes (Fig. 3c and Supplementary Data **1**)  Supplementary Data 1

Genes (46): PKD1, TRPV4, KIAA0753, REM1, SMIM22, SLC44A4, CXXC4, EPB41L4B, PLEKHG7, NFXL1, SLC25A29, CASZ1, MBNL2, AFDN, ATP9A, CCZ1B, KIF3B, TMEM120B, ANKEF1, DUOX1, CLMN, CYB561, WDR19, FOXG1, TMC5, RHPN1, MROH7, WEE1, GSE1, OSBP2, CNTN5, GNA11, LRRC4, RUNDC1, ZNF106, ALDH1L1, MFSD6, SLC20A1, ACCS, PWWP2B, C2CD2L, IFT80, CIPC, SUN1, KATNIP, IQCE
Column: 41392_2023_1511_MOESM2_ESM.xlsx-E6b_Regulatory_unit_top_genes-Unnamed_1175
Caption: to various clusters using well-established sets of marker genes (Fig. 3c and Supplementary Data **1**)  Supplementary Data 1

Genes (41): TCF7, NT5E, SLC6A15, SCGB2A1, AP2B1, FANCI, ATP13A1, TMEM17, CCDC15, SLC35E4, UBAP1L, KLHDC8A, TNFRSF11A, RHPN1, ZNF548, CR1L, KDM4D, AGK, NAT14, FUT4, SNAPC4, ANLN, CDKN1A, EP400, ARHGAP6, TNNI3, TCFL5, RUBCN, SLC1A2, LIPT2, SKIDA1, RTN4IP1, TBC1D22B, ZNF496, ZNF48, ZNF670, LIN52, NUBPL, CDH4, CCL2, RAPSN
Column: 41392_2023_1511_MOESM2_ESM.xlsx-E6b_Regulatory_unit_top_genes-Unnamed_1176
Caption: to various clusters using well-established sets of marker genes (Fig. 3c and Supplementary Data **1**)  Supplementary Data 1

Genes (47): KRT1, NNMT, IFNG, SVOPL, TRIM4, BTG2, TINAGL1, MBNL3, TMEM128, FOXN2, VHL, NSMCE1, DLEU7, DLC1, ZNF141, P2RY1, RNF144A, TAL1, TMEM185A, CXCL5, CDK15, NFKBIA, CAMKMT, ABCD2, POSTN, ACSL4, MIER1, ARHGEF6, PITPNB, TRIM44, CCL20, L3MBTL4, EHMT2, CDH11, ANO10, EPB41L2, SH3KBP1, HSH2D, TESPA1, CXCL1, EPN2, UBA7, EEA1, ZNF182, ACCS, COL1A1, SPARC
Column: 41392_2023_1511_MOESM2_ESM.xlsx-E6b_Regulatory_unit_top_genes-Unnamed_1177
Caption: to various clusters using well-established sets of marker genes (Fig. 3c and Supplementary Data **1**)  Supplementary Data 1

Genes (45): AKAP6, PDE4A, SMPD3, KDM3A, JAM3, KCNK1, WDR48, ETV3, RASL10A, TENT4A, CYTH3, PGCKA1, UBTD2, NSUN4, GLO1, ZNF532, TCF19, CCDC163, CBLL1, VWA2, CD1D, WRN, KLHDC4, CLCA2, PIGO, SCLT1, C1QTNF4, FOXRED2, MMP10, TGIF2, CXCR2, HIC2, NOXRED1, DGCR8, PRAC1, BLK, C2orf42, ATXN1, ANKS1A, ZNF738, VAV3, DNAJC22, CHIC1, HELQ, PABPC3
Column: 41392_2023_1511_MOESM2_ESM.xlsx-E6b_Regulatory_unit_top_genes-Unnamed_1178
Caption: to various clusters using well-established sets of marker genes (Fig. 3c and Supplementary Data **1**)  Supplementary Data 1

Genes (41): NDNF, GLYATL2, LPAR6, ECI1, PCCB, ARG1, PAX6, ODC1, FBXL22, SP2, ZNF582, NMNAT3, TGM1, SCARA3, RTN2, TMEM51, ACOT2, SCO1, RPTOR, DLEU7, ZNF625, SLC28A3, ABHD14A, CSTF1, KCNQ1, ACAD8, CKS2, KPNA2, SIX3, PAXIP1, INTS15, GATA3, SLCO2A1, HMG20A, GPR55, RBM42, MIOS, NOXO1, RALGPS1, ZBTB3, CDKN3
Column: 41392_2023_1511_MOESM2_ESM.xlsx-E6b_Regulatory_unit_top_genes-Unnamed_1179
Caption: to various clusters using well-established sets of marker genes (Fig. 3c and Supplementary Data **1**)  Supplementary Data 1

Genes (37): RPSA2, PTPRZ1, SPIB, CA10, RPS17, CCDC138, LINS1, TEK, H2AC20, TLR7, TIPIN, MMRN1, FAM114A2, RIC1, ARMCX4, UFSP2, FST, CORO6, CFAP47, KRI1, WDR17, ARL6, ZNF808, ATP10D, SLC22A31, ZNF90, NBEAL1, CCSAP, GASK1B, SMCR8, LILRB2, ITGA2, TEC, RASGRF2, TTC23L, ZNF404, HIGD1B
Column: 41392_2023_1511_MOESM2_ESM.xlsx-E6b_Regulatory_unit_top_genes-Unnamed_1180
Caption: to various clusters using well-established sets of marker genes (Fig. 3c and Supplementary Data **1**)  Supplementary Data 1

Genes (40): SLC1A7, NEK9, ZNF341, CD1C, ADAMTSL4, CALHM1, RRS1, ANO4, RARA, EVI2A, ACVRL1, ZNF843, TIPE2, MRC1, CLDN8, TIPARP, VCAN, STXBP2, CILP, TRPV2, SOX7, IL33R, RGS19, PRKCB, RGS18, BPIFB2, NECAP2, NLRP12, ZMYM5, RPUSD4, SGK3, FGL2, CD4, DOK1, RELL2, MLKL, MOB3B, APOBR, NAAA, FN1
Column: 41392_2023_1511_MOESM2_ESM.xlsx-E6b_Regulatory_unit_top_genes-Unnamed_1181
Caption: to various clusters using well-established sets of marker genes (Fig. 3c and Supplementary Data **1**)  Supplementary Data 1

Genes (44): C8B, SIMC1, IL12RB2, RGS3, ATAD5, STRA6, CMSS1, AAK1, BRI3BP, IGSF3, FKBP14, NCAPG, MAST3, SYCE2, OCA2, FBXO17, DLST, ATG14, ZNF189, XYLT2, CABLES2, GMNN, SLC38A1, DISP2, RBL1, FSCN1, FGF9, UGT1A6, DIP2C, MTHFD1, POLR1E, KRT14, PNOC, KAT2A, F12, CARMIL1, GINS2, MUC7, PPRC1, SFXN1, CAPRIN2, RADX, PWP2, RCC1L
Column: 41392_2023_1511_MOESM2_ESM.xlsx-E6b_Regulatory_unit_top_genes-Unnamed_1182
Caption: to various clusters using well-established sets of marker genes (Fig. 3c and Supplementary Data **1**)  Supplementary Data 1

Genes (45): SLAIN1, FOSB, SRF, FLNC, FIBIN, MYH10, BTNL8, ELOVL7, TNIP3, RCAN1, EEF1AKMT3, ELN, SMOX, NEXN, NR5A2, MMP19, CALD1, INHBA, WDR37, NCOA7, SPARC, DCUN1D3, FAT4, TESC, TBC1D30, SAA1, CCN2, NPW, HCAR3, MAPK12, CXCL3, CD200, ATF3, ANXA6, CCN5, PSME2, RASGRF2, USHBP1, CCL3, URB2, ITGA1, NFKBID, TNNT2, AK4, IL19
Column: 41392_2023_1511_MOESM2_ESM.xlsx-E6b_Regulatory_unit_top_genes-Unnamed_1183
Caption: to various clusters using well-established sets of marker genes (Fig. 3c and Supplementary Data **1**)  Supplementary Data 1

Genes (40): EPC1, FBN1, GPATCH2, CHD9, TPR, ZNF439, NSD3, NPIPB6, NGEF, MCMDC2, SMYD5, WDR73, ZNF609, HARBI1, SRSF10, CEP57, TTI1, MAML3, ZC3H6, SMC5, AHI1, BAZ1B, ATXN7L3B, ZRANB2, ACIN1, CENPC, CFAP97, CLK4, ZNF224, AQP7, SETD5, GCC2, SPTLC3, SMARCD1, NGRN, TGS1, TUT4, PILRB, ANKRD18B, KTN1
Column: 41392_2023_1511_MOESM2_ESM.xlsx-E6b_Regulatory_unit_top_genes-Unnamed_1184
Caption: to various clusters using well-established sets of marker genes (Fig. 3c and Supplementary Data **1**)  Supplementary Data 1

Genes (40): CCDC136, ELF2, ZNF180, INTS4, ADGRG7, HPDL, ZNF586, NUP133, ZNF234, GANC, NAALADL2, MDGA1, ANGPT2, TLR6, TTC9C, MPP3, KLF15, WDR3, PHACTR3, ZNF275, ZFPM1, RELA, ATP6V0D2, C11orf24, RUFY4, ZNF764, NOL4L, TFPI2, MVB12B, RIOK1, ADCK5, ZNF566, GSTA2, TRIM74, GET4, FMN2, ZNF668, SHQ1, LDB3, IDI1
Column: 41392_2023_1511_MOESM2_ESM.xlsx-E6b_Regulatory_unit_top_genes-Unnamed_1185
Caption: to various clusters using well-established sets of marker genes (Fig. 3c and Supplementary Data **1**)  Supplementary Data 1

Genes (46): IMPA1, ABHD2, CYP2C18, PANK3, JMJD1C, SWAP70, ABCA13, AKAP11, SERGEF, MAP3K10, RANBP17, ALS2, TAB1, ALCAM, SMURF2, VPS13C, CACNB3, IPMK, IGFBP3, ZBTB49, CDAN1, CIMIP2A, PPP1R15B, EXD2, FAM177B, EPS8, MACF1, ZNF254, FAM220A, AGFG1, HS6ST2, KIAA1191, ZNF329, SLC27A4, GRPEL2, KCNMB3, GUCY1B1, FBXO38, ZNF517, EPM2A, EXTL3, PGM2L1, LCOR, INTS6L, ZNF736, SPIRE2
Column: 41392_2023_1511_MOESM2_ESM.xlsx-E6b_Regulatory_unit_top_genes-Unnamed_1186
Caption: to various clusters using well-established sets of marker genes (Fig. 3c and Supplementary Data **1**)  Supplementary Data 1

Genes (36): LYPD6, IL18RAP, ZNF280C, KBTBD6, NME6, ZFP14, WNT5B, TMEM94, CDKL2, FBXO44, ACE, SLC26A7, BTNL9, BBS5, TMEM161A, TMPRSS7, POLR3H, GEMIN4, GAS1, SLC25A12, THAP9, SPTLC3, TOX3, CARD10, HFE, RTKN2, LIX1L, RUFY3, SESN1, SOBP, IL34, FHOD3, SEMA4G, GATD3, KCNK2, GABRE
Column: 41392_2023_1511_MOESM2_ESM.xlsx-E6b_Regulatory_unit_top_genes-Unnamed_1187
Caption: to various clusters using well-established sets of marker genes (Fig. 3c and Supplementary Data **1**)  Supplementary Data 1

Genes (37): ZNF646, ARSA, EFCAB7, RET, NFKBIA, RAB33B, CFAP54, ABRAXAS2, ZNF519, TIMP1, GPR155, GATA1, ZNF426, PEX1, KISS1, NKRF, DAGLA, GOLT1A, PROSER1, ZNF777, TMEM116, SERPINB4, SNRPA, XRRA1, BNC2, CLCA2, IL1RAP, MORC2, ATP11B, TBC1D8B, PLAG1, ZNRF3, INPP1, BTN3A1, RIPK1, SNX11, TTPAL
Column: 41392_2023_1511_MOESM2_ESM.xlsx-E6b_Regulatory_unit_top_genes-Unnamed_1188
Caption: to various clusters using well-established sets of marker genes (Fig. 3c and Supplementary Data **1**)  Supplementary Data 1

Genes (45): UNG, GDPD1, FARSA, HEXIM2, NR2C2AP, H3-5, EMC9, GJA8, LAMC1, SETDB2, SLC33A2, AZU1, MUC2, CYP4B1, ZNF585A, ARHGEF17, PARS2, CHRM3, FOXC1, ZNF718, GSS, MCM10, NIF3L1, ZNF816, UTF1, TSGA13, TPSG1, EFCAB11, SLC12A7, CDC20, RFC2, IGFBP3, SERPINB10, PIERCE2, SLC22A16, ODC1, HACL2, ASF1B, TMEM97, BYSL, CHST14, WRNIP1, SERPINB4, ATP11A, FANCL
Column: 41392_2023_1511_MOESM2_ESM.xlsx-E6b_Regulatory_unit_top_genes-Unnamed_1189
Caption: to various clusters using well-established sets of marker genes (Fig. 3c and Supplementary Data **1**)  Supplementary Data 1

Genes (35): RINT1, RAB8B, PROSER3, SIX4, CCL22, KIAA0586, MYOM2, DOLPP1, DEGS2, COL9A2, C14orf132, CIAO3, PAIP2B, SHISA2, CD1D, SLC10A5, PTPN14, TIMP4, PHTF2, C8orf34, LIFR, CYTL1, ASMTL, ARHGAP29, DHRS12, EBF1, ABHD6, SUPT16H, SESN1, NSUN7, GSTA3, SUFU, FBXL13, BTD, FAM227B
Column: 41392_2023_1511_MOESM2_ESM.xlsx-E6b_Regulatory_unit_top_genes-Unnamed_1190
Caption: to various clusters using well-established sets of marker genes (Fig. 3c and Supplementary Data **1**)  Supplementary Data 1

Genes (40): CLCN7, URM1, MESP2, EXT1, SORD, TAB1, DUSP28, ALOXE3, TFPI2, CENPP, RUSF1, KCNS3, DELE1, CARD10, ANPEP, ZNF282, ZHX2, P3H2, UTP15, ERV3-1, SORBS2, SULT1E1, MESP1, SLC1A2, ALDOB, LYPD2, GART, PGGHG, TNIK, C3, MGAT3, MARS2, AMPD2, BRPF3, TNNC2, KIF7, MYL11, PPM1J, ZNHIT6, CCDC9
Column: 41392_2023_1511_MOESM2_ESM.xlsx-E6b_Regulatory_unit_top_genes-Unnamed_1191
Caption: to various clusters using well-established sets of marker genes (Fig. 3c and Supplementary Data **1**)  Supplementary Data 1

Genes (30): COLQ, CCDC110, ZNF502, ZNF667, CHRND, SAMD10, C9orf43, PARD3B, SAA1, LYSMD1, CSGALNACT1, ZNF436, UIMC1, TFF1, LCN12, CD14, LGI4, TPCN1, CHAMP1, CCND2, CSTF2T, POTEE, IL22RA1, LILRA2, POTEF, CD1E, GRID2IP, MAGEB10, RGS13, MSX1
Column: 41392_2023_1511_MOESM2_ESM.xlsx-E6b_Regulatory_unit_top_genes-Unnamed_1192
Caption: to various clusters using well-established sets of marker genes (Fig. 3c and Supplementary Data **1**)  Supplementary Data 1

Genes (29): MBOAT7, DBT, TAFA2, LOXL3, GDAP1, RBM43, ZNF606, CNTNAP3, SH3GL3, CAND2, TBL1X, PTX3, RFWD3, ZNF19, ROM1, NAA40, PARG, SRGAP2, PYGO1, FTO, PDZD4, FZD4, ZNF536, CST5, RHOXF1, TMOD2, AMOT, KIAA0040, WDR89
Column: 41392_2023_1511_MOESM2_ESM.xlsx-E6b_Regulatory_unit_top_genes-Unnamed_1193
Caption: to various clusters using well-established sets of marker genes (Fig. 3c and Supplementary Data **1**)  Supplementary Data 1

Genes (33): LRRC75A, GMPPB, PRSS53, HOXC9, S100B, CA10, TMIGD2, IPCEF1, CCDC110, CD8B, THEMIS, SCUBE3, DPF3, RHOH, GFI1, KLRC2, ERCC3, RBM48, TRIM52, CRTAM, MYO7A, DNAJC11, ZNF843, GPR132, DPYSL5, TRPM2, ATP2A1, NCR3, ICAM3, PLIN5, CD3D, C2CD5, CD3G
Column: 41392_2023_1511_MOESM2_ESM.xlsx-E6b_Regulatory_unit_top_genes-Unnamed_1194
Caption: to various clusters using well-established sets of marker genes (Fig. 3c and Supplementary Data **1**)  Supplementary Data 1

Genes (38): THSD1, CD22, ARHGEF10, NPM2, PUS3, CATSPERB, DHX58, HILPDA, ANO5, MUC7, ZNF83, IMMP2L, MRE11, PTDSS2, AP4S1, SLC35E4, ASNSD1, PPP2R2B, UTP11, AARS1, ZSCAN9, ACSF2, CHD7, SNPH, ARFGEF2, TMEM8B, SPOCK2, ZNF747, CACUL1, PHF12, IL20RA, ZNF713, INAFM1, SSUH2, PEX12, C6orf141, PDE3B, SULT1A3
Column: 41392_2023_1511_MOESM2_ESM.xlsx-E6b_Regulatory_unit_top_genes-Unnamed_1195
Caption: to various clusters using well-established sets of marker genes (Fig. 3c and Supplementary Data **1**)  Supplementary Data 1

Genes (44): FAR2, TEAD2, HPF1, ZNF101, COL4A2, CCDC8, SPRY1, RASA4, FST, PLCXD3, JAK3, DCHS1, ITGA1, PDGFD, NPR1, CCDC85A, CA5B, RNF212, FLT1, ZNF676, SCARF1, THSD1, THBS2, SCAPER, ADGRL2, FAM171B, FAM13C, C1QTNF9, ROBO4, PRIMPOL, SCN9A, NOTCH4, MCTP1, ZNF502, OLFML2B, KDR, ATP11C, NOS3, PTPRM, SLFN5, ZFP2, AVPR2, DGKE, LPCAT2
Column: 41392_2023_1511_MOESM2_ESM.xlsx-E6b_Regulatory_unit_top_genes-Unnamed_1196
Caption: to various clusters using well-established sets of marker genes (Fig. 3c and Supplementary Data **1**)  Supplementary Data 1

Genes (45): SOCS4, TNNT3, FANCG, XKR9, CCT6B, ABTB3, METTL4, RPA1, POLD1, BCS1L, SYT13, SP2, WDR86, SFXN2, STC1, CPSF2, PAMR1, GSDME, RTL8B, NEURL1, DNASE1L1, PABPC1L, CHSY1, KHDC1L, TFAM, NEU4, SIPA1L2, RERG, EXOC3, KLRG1, GARIN5A, ZNF283, RRP1, SLC5A7, GATB, MID1, TMEM270, CCDC122, PIDD1, NAP1L2, METTL1, ZCCHC3, INPP5D, TRUB1, RAC3
Column: 41392_2023_1511_MOESM2_ESM.xlsx-E6b_Regulatory_unit_top_genes-Unnamed_1197
Caption: to various clusters using well-established sets of marker genes (Fig. 3c and Supplementary Data **1**)  Supplementary Data 1

Genes (48): PTPRB, LDB2, RAMP3, CDC42EP1, ALDH1A3, GASK1B, CLDN4, GADD45A, NR5A2, LRCH1, S100A2, GIMAP5, DNM3, CLEC14A, CLDN11, TMEM100, EPHA4, NICN1, HERC5, EDN1, TGFBR3, TM4SF1, DEPP1, TNNT1, SAMD5, AASS, DSG3, MMP28, PKP1, S100A14, PLEKHN1, DDX21, IFIT2, ZBP1, VWF, RAMP2, IL11RA, TSPAN12, LIFR, PLSCR4, C7, GIMAP7, NLGN4Y, ZNF385D, HOXB3, MNMIP1, TMEM177, BMAL2
Column: 41392_2023_1511_MOESM2_ESM.xlsx-E6b_Regulatory_unit_top_genes-Unnamed_1198
Caption: to various clusters using well-established sets of marker genes (Fig. 3c and Supplementary Data **1**)  Supplementary Data 1

Genes (42): FUT4, USP30, CFD, PSMC6, ZNG1A, TOR1AIP1, NLRP12, ZNF404, NCAPG2, FAM222B, SRRD, CYP2A6, ZUP1, ZDHHC11, EDC3, ZBTB47, EXTL3, SIGLEC11, ZFAND4, MS4A14, N4BP2L1, FMO5, ZNF780B, LMNTD1, APC, HIF3A, DHODH, SULT2B1, SIRPD, IFT52, RAD17, DLEU7, GPT, RNF123, DNAJC1, OSR2, CDC45, TIE1, GCC1, KRT16, ADAT2, SCGB2A1
Column: 41392_2023_1511_MOESM2_ESM.xlsx-E6b_Regulatory_unit_top_genes-Unnamed_1199
Caption: to various clusters using well-established sets of marker genes (Fig. 3c and Supplementary Data **1**)  Supplementary Data 1

Genes (38): ARK2C, STX1B, OMG, NTF3, KCNJ5, THSD4, EGFR, RIF1, CPA4, GSTO2, SLC28A2, ENTREP1, TMCC3, ZNF559, RGS3, SPRY2, PLEKHN1, GIGYF1, SERTAD4, MAP3K15, NTF4, KEL, ADAD2, EPHB6, FAT1, LAMB3, SPRR1A, KCNJ1, CRAT, POU3F1, CSRP2, ZNF90, LGR6, SLC5A7, BLOC1S5, LTBP4, CEP85L, LTB4R
Column: 41392_2023_1511_MOESM2_ESM.xlsx-E6b_Regulatory_unit_top_genes-Unnamed_1200
Caption: to various clusters using well-established sets of marker genes (Fig. 3c and Supplementary Data **1**)  Supplementary Data 1

Genes (44): HDAC9, TMEM187, GCLM, NELFCD, DHRS9, RUSC2, CDKN2B, GPR87, SHROOM1, RTN4IP1, WDHD1, SNX25, ZNF281, FBXL19, MFAP3, MACC1, TXNRD1, SLC39A13, PRR12, JMY, CTPS1, TLCD4, RCC1, ABCA8, ST8SIA4, PPP2R3B, PROSER2, FOXM1, SERHL2, ZNF263, MLLT3, KLHL22, LIMD1, NFYA, DAGLB, SLC7A11, ATXN7L2, UQCC6, PTGDR, UNC80, KLHL7, SAMD4A, CDR2L, RASEF
Column: 41392_2023_1511_MOESM2_ESM.xlsx-E6b_Regulatory_unit_top_genes-Unnamed_1201
Caption: to various clusters using well-established sets of marker genes (Fig. 3c and Supplementary Data **1**)  Supplementary Data 1

Genes (39): MSANTD2, LRRC32, SMARCA1, RGMB, ODR4, KITLG, NUDT13, PELI2, NKX6-1, CAMK4, TRAF5, PRKX, BRICD5, ZFHX4, CLU, NR3C1, PIGX, FCHSD1, PLK2, ZDHHC14, SIK3, IARS2, CCL14, ZBTB37, HIP1, PMEPA1, IFNG, TGDS, NHLRC1, S100A3, COA7, TRIM24, ESM1, CASP14, UVSSA, TERF2, SLC35D1, IL2RB, CHST10
Column: 41392_2023_1511_MOESM2_ESM.xlsx-E6b_Regulatory_unit_top_genes-Unnamed_1202
Caption: to various clusters using well-established sets of marker genes (Fig. 3c and Supplementary Data **1**)  Supplementary Data 1

Genes (39): GTF3C3, HSDL1, DYNLT5, GARIN5A, GPR135, HEMK1, ZNF273, TAOK2, IFNG, DNAI2, CLSTN2, POU2AF1, TMEM67, ASB4, ANXA4, UBQLNL, DNHD1, TP53BP1, INTS3, SDR42E2, DLEC1, EEF2KMT, ASB14, CFAP70, PRKCE, STK36, ATP6V1E2, DNAH9, KIF12, SHISA6, NUMBL, SCO2, CFAP157, KCNE1, SCUBE1, H2AC15, AGBL2, KSR2, CROCC
Column: 41392_2023_1511_MOESM2_ESM.xlsx-E6b_Regulatory_unit_top_genes-Unnamed_1203
Caption: to various clusters using well-established sets of marker genes (Fig. 3c and Supplementary Data **1**)  Supplementary Data 1

Genes (36): STK17A, FAT4, PALD1, HIRIP3, RELB, CPOX, KDM4B, TIGD3, POU5F2, VCPIP1, KBTBD8, KIAA1958, SLC7A11, DRAXIN, NTF3, NAB1, ZNF583, CCDC171, PAPOLG, EGF, RINL, CIBAR1, PRMT5, GK, TYW2, GJB2, ARAP2, KCNA3, NSUN6, PHF3, PLCD3, ENTREP1, ADCY1, UPK1B, KDM5D, SLC6A15
Column: 41392_2023_1511_MOESM2_ESM.xlsx-E6b_Regulatory_unit_top_genes-Unnamed_1204
Caption: to various clusters using well-established sets of marker genes (Fig. 3c and Supplementary Data **1**)  Supplementary Data 1

Genes (34): QNG1, MUC13, ZNF347, RAB3D, CCDC136, CHST2, B3GNT7, L3MBTL4, ARHGEF38, RTKN2, GART, DDX55, DHODH, INO80, ASCC3, SPEG, DAXX, ZNF443, CCDC80, CC2D1B, CAND2, ZNF497, LRRC41, ZNF546, MCF2L, THAP8, GAB1, NOX4, RASSF9, OTULIN, ZNF479, KAT6B, PHAF1, PLEKHG7
Column: 41392_2023_1511_MOESM2_ESM.xlsx-E6b_Regulatory_unit_top_genes-Unnamed_1206
Caption: to various clusters using well-established sets of marker genes (Fig. 3c and Supplementary Data **1**)  Supplementary Data 1

Genes (41): MTAP, AIM2, C1orf50, TM6SF1, ENPP6, PDCD1LG2, CCL4L1, RPS6KC1, TRAT1, ARL11, SDR16C5, RSAD2, CCL3, SLC24A1, PPP1R26, GTSF1, FAM114A2, CCDC159, RAB38, KRT23, ZNF691, RRAGB, ZBTB34, GBP1, PPP1R15B, ZNF746, SEMA6B, TOP3A, C1orf216, SUSD2, PSMA3, RASSF4, NOMO3, PSMA6, FAM89A, PDCD2L, PLXNA3, ZNF365, CD47, HTRA4, TMEM38B
Column: 41392_2023_1511_MOESM2_ESM.xlsx-E6b_Regulatory_unit_top_genes-Unnamed_1207
Caption: to various clusters using well-established sets of marker genes (Fig. 3c and Supplementary Data **1**)  Supplementary Data 1

Genes (41): PLK2, CHGB, CDON, ZBTB17, DCAKD, SAMD12, PANX1, PI4KB, PALM, FLRT3, PSMD9, SNX33, SBNO1, MBP, RAB11FIP2, THSD4, PALM2AKAP2, BTAF1, TAF1B, ABL1, STYK1, ZNF683, TMPRSS11B, SMAD9, HLCS, LYPD1, ARAP1, NSUN6, UPF2, GON4L, LRRC69, XYLB, MCM9, ZNF292, DIRAS1, IL15RA, TUBE1, TMEM119, AMOTL1, FASTKD2, PRPF4
Column: 41392_2023_1511_MOESM2_ESM.xlsx-E6b_Regulatory_unit_top_genes-Unnamed_1208
Caption: to various clusters using well-established sets of marker genes (Fig. 3c and Supplementary Data **1**)  Supplementary Data 1

Genes (46): SETD2, RNGTT, RIMS1, DDIAS, GJA4, CAMSAP2, MAK16, ASH1L, PLD1, BRAT1, CHERP, ZNF169, PAXBP1, BPGM, STAM, MAPK8, ERCC6L2, PTPN12, PRKAG1, KCNK3, TUT4, SUCO, ARHGAP42, CDK12, GDAP2, DDX39B, SPTY2D1, ATF7IP, STK17A, POLG, PDCD11, UTRN, ZSCAN30, CACNA1A, ARID1B, ESCO1, FAHD1, MIER2, ZFP3, SMARCA5, FN3K, ANKRD36, CEP104, PDGFA, ZNF736, CFAP97
Column: 41392_2023_1511_MOESM2_ESM.xlsx-E6b_Regulatory_unit_top_genes-Unnamed_1209
Caption: to various clusters using well-established sets of marker genes (Fig. 3c and Supplementary Data **1**)  Supplementary Data 1

Genes (40): SNAPC3, COL12A1, TNNI3, SLC7A5, ARMC5, CAPN10, SUGCT, RAMP1, LCK, AMN1, IFT70A, CHORDC1, LRRC57, INTS12, ANKRD36, COL1A1, CDKN2A, HBS1L, AGR3, JAZF1, LAG3, CLCN4, RASSF2, MED30, VCAM1, GRB10, PABIR1, ZNF654, USHBP1, COX10, RUVBL1, FIBCD1, SDC2, MEGF8, PRB2, TFPI2, KATNAL1, CNTNAP3, ANKK1, LTBP2
Column: 41392_2023_1511_MOESM2_ESM.xlsx-E6b_Regulatory_unit_top_genes-Unnamed_1210
Caption: to various clusters using well-established sets of marker genes (Fig. 3c and Supplementary Data **1**)  Supplementary Data 1

Genes (44): FLVCR2, WDR27, CDC42BPG, ATP9B, PIKFYVE, KCNMA1, PKN2, ATN1, HCAR2, MYO1A, SMO, NCBP2, EP300, TPK1, FBXO27, CFAP20DC, L3MBTL1, DNAJB2, NSUN3, SLC5A9, A2ML1, FAM110B, OGA, ELAC1, USP47, LPAR5, DUSP8, SHPRH, EXOC8, SP1, RAP1GAP2, SLC35D1, MROH7, INPP4B, HCAR1, TOR1A, LRRC36, LIPE, FGFBP2, NTRK2, IFNA1, ZNF675, GTF3C3, RUNX2
Column: 41392_2023_1511_MOESM2_ESM.xlsx-E6b_Regulatory_unit_top_genes-Unnamed_1211
Caption: to various clusters using well-established sets of marker genes (Fig. 3c and Supplementary Data **1**)  Supplementary Data 1

Genes (41): TLR2, NPIPA5, GEMIN8, IGF2R, RHBDL1, RASSF5, FUCA1, REM1, PTAFR, SOX9, PTPRM, DDX20, ARHGAP42, PLEKHG4B, TWIST1, CD209, ZFP57, ODF1, ASB6, ZNF141, TRIM74, LILRB5, PLXNC1, NNAT, TIGAR, CPNE9, KIF26B, FANCF, TRPM3, SELENOP, GOLIM4, TTC16, NUDT7, TTLL9, CMKLR1, FBXO11, ZNF317, ADAMDEC1, CEACAM21, SVOP, AMY2B
Column: 41392_2023_1511_MOESM2_ESM.xlsx-E6b_Regulatory_unit_top_genes-Unnamed_1212
Caption: to various clusters using well-established sets of marker genes (Fig. 3c and Supplementary Data **1**)  Supplementary Data 1

Genes (47): ZNF800, USP9X, EIF4G2, NUP58, DDX6, ZC3H7A, CAPRIN1, ELK4, ZNF207, ZNF44, LARP4, RHOT1, SLC26A6, CHAMP1, ZNF83, ZNF644, C1orf226, PRR14L, PSEN1, NUFIP2, RSRP1, FBXW11, MAP4K5, DDB1, SLC25A28, UBQLN1, TRIP12, CDKN2AIP, TTC14, TAF11, SFPQ, RBM12B, YY1, TSSK6, PITPNB, SCYL2, RASA1, DCAF10, N4BP2, ZBTB44, XPO1, HECA, FUBP1, CACNB1, WBP11, ITGAV, YWHAZ
Column: 41392_2023_1511_MOESM2_ESM.xlsx-E6b_Regulatory_unit_top_genes-Unnamed_1213
Caption: to various clusters using well-established sets of marker genes (Fig. 3c and Supplementary Data **1**)  Supplementary Data 1

Genes (45): FCN1, CLEC9A, RABAC1, RAB3A, DPM3, TPMT, GJC3, CADM1, CFP, CBR3, TIMP1, RUNX1T1, CST3, IGFBP5, LRRC25, MSLN, VWA7, FOXP1, UNC79, ARHGEF1, COL8A1, MUC5B, SLC6A16, BID, CDKN2C, GOLM1, SLC26A2, SERGEF, ZNF780A, CAMK1, CD74, SYT1, GALNT17, HMGCS2, SARAF, POU2F2, DPY19L3, BPIFB2, PLD4, RNASET2, SUCNR1, NAAA, CD1E, FAM3B, ATP6V1B1
Column: 41392_2023_1511_MOESM2_ESM.xlsx-E6b_Regulatory_unit_top_genes-Unnamed_1214
Caption: to various clusters using well-established sets of marker genes (Fig. 3c and Supplementary Data **1**)  Supplementary Data 1

Genes (38): GLT8D2, SLC30A7, FLVCR1, INTS2, TLK1, ALKBH6, CLCA2, ZC3HC1, CYP24A1, ZNF485, EPHX4, ATP8A1, NPNT, DHFR2, R3HDM4, LIAS, LRRC27, ZNF644, PPIL3, ANXA2R, AMMECR1, ZBP1, CREB3L4, PDYN, RHCE, ASB2, UBR3, MYC, PAQR7, ABCB4, ACSL6, COL25A1, SLFN12L, ATP13A4, PERM1, PRKG1, RBM26, CCL23
Column: 41392_2023_1511_MOESM2_ESM.xlsx-E6b_Regulatory_unit_top_genes-Unnamed_1215
Caption: to various clusters using well-established sets of marker genes (Fig. 3c and Supplementary Data **1**)  Supplementary Data 1

Genes (42): TTC7B, PHEX, KLHDC7B, TMEM94, ABT1, SOX12, HLF, CDC14B, LTK, FCMR, LRRK1, PXMP4, ADGRA3, TRPM7, EDN1, GNAZ, NUP43, CDKL2, HOXB3, SCRN1, CCDC61, SPMIP8, ANO6, ZNF665, VEGFA, CYP2S1, CABYR, ZFP30, MACIR, TMPRSS7, KICS2, PALLD, NRF1, KIAA0586, CYP4F11, PATL2, MUL1, TNNI3, USP6, HHLA2, USP2, DEFB124
Column: 41392_2023_1511_MOESM2_ESM.xlsx-E6b_Regulatory_unit_top_genes-Unnamed_1216
Caption: to various clusters using well-established sets of marker genes (Fig. 3c and Supplementary Data **1**)  Supplementary Data 1

Genes (38): UTF1, AVPR2, MCIDAS, C6orf141, GRID1, TRIM60, SOX12, MAPK8IP1, NHSL1, ARHGEF33, NRF1, RASD1, MTRFR, GOLGA8M, GRM5, UNC79, AADACL2, EHD2, GOLGA6L4, OLFML2A, IL1R2, RTL8B, SSX2IP, C6, KLHL32, LOXL1, GPR155, AWAT2, USHBP1, CRY1, GIMAP8, PDZD4, SGCE, WDR91, NPIPB4, H4C16, HCN4, TMEM182
Column: 41392_2023_1511_MOESM2_ESM.xlsx-E6b_Regulatory_unit_top_genes-Unnamed_1217
Caption: to various clusters using well-established sets of marker genes (Fig. 3c and Supplementary Data **1**)  Supplementary Data 1

Genes (43): NR0B1, CLCNKB, MYO15A, WNT11, SCN3A, SCG5, CREB5, RIMBP2, VWA5B2, HOXB5, ARFRP1, ANK2, FAM181A, ST6GALNAC4, MBD5, CRMP1, SPOCK1, ADCY1, CNTNAP2, DCLK2, PEX5L, SYP, PDPN, FOXA2, NPTX1, FAM184B, KCNA1, ASCL1, IGSF8, H4C3, SUPV3L1, ZACN, ESPL1, B3GALT6, TRPM8, SLC29A4, CACNA1A, MLYCD, TLE6, CLCN5, TAMALIN, INSM1, KCNK3
Column: 41392_2023_1511_MOESM2_ESM.xlsx-E6b_Regulatory_unit_top_genes-Unnamed_1218
Caption: to various clusters using well-established sets of marker genes (Fig. 3c and Supplementary Data **1**)  Supplementary Data 1

Genes (38): C17orf107, SOX6, UTP4, MIB1, SHPRH, CPNE7, SH3GL3, MMP10, DOCK1, LIPH, ORAI1, CACNG6, THSD7A, TIGD5, ATRN, GDA, PHF12, ZNF526, ELMO2, NATD1, NPTXR, PTBP2, HECTD4, RAD17, NPIPB4, E2F6, SLC22A5, GRIP1, RDH10, ARID2, RNF208, ABHD2, ZBTB34, DNAH14, SNX30, PARD6G, RANBP10, EPB41
Column: 41392_2023_1511_MOESM2_ESM.xlsx-E6b_Regulatory_unit_top_genes-Unnamed_1219
Caption: to various clusters using well-established sets of marker genes (Fig. 3c and Supplementary Data **1**)  Supplementary Data 1

Genes (37): QTMAN, TLR4, DISP1, CCR1, ST3GAL2, CLP1, ZNF14, TAF5, SLC39A11, POFUT4, FCGR3B, CEBPA, PNPLA1, TMCC3, PRKCH, SGSH, CPT2, ZNF615, HIVEP1, ZNF780A, MOB3A, PAQR5, HES2, ATP10A, CCBE1, GARRE1, NEUROG3, ZNF585B, HFE, KLHL29, PIP4K2B, RAB31, SPRED1, RBAK-RBAKDN, ARHGAP45, PCED1B, DLEU7
Column: 41392_2023_1511_MOESM2_ESM.xlsx-E6b_Regulatory_unit_top_genes-Unnamed_1220
Caption: to various clusters using well-established sets of marker genes (Fig. 3c and Supplementary Data **1**)  Supplementary Data 1

Genes (48): DHRS9, CSPG4, EEF2KMT, C3orf52, DIAPH2, CXCL3, CYP3A5, SLAMF7, ADH7, ROBO2, HSD17B13, TM4SF1, MMP19, LYSMD4, TNFAIP3, EXOC8, ERBB4, PELI1, NHS, TSPAN6, POMT2, IFNLR1, STX6, ZFAND5, AP1S3, CCDC190, B3GNT5, PLAU, TIMP1, GCLC, KCNA3, PPP2R1B, C2CD3, RGCC, SDC4, DUSP7, UPB1, SEH1L, CXCL8, AKAP12, TXNRD1, PALLD, ZNF266, NOS2, TRIM31, TTC7A, TNFRSF10D, FOSB
Column: 41392_2023_1511_MOESM2_ESM.xlsx-E6b_Regulatory_unit_top_genes-Unnamed_1221
Caption: to various clusters using well-established sets of marker genes (Fig. 3c and Supplementary Data **1**)  Supplementary Data 1

Genes (37): ZNF747, SLC9A2, CCND2, PLCXD2, RASGRP1, SLC25A22, PIGZ, SLC19A2, ELK4, RGMB, CPT1A, ZNF831, ALKBH1, ZNF266, NPHP3, TGFB3, WIZ, GIN1, PDE10A, DTX4, ELMO3, INTS4, MCOLN3, ZNF470, LANCL3, GAS2L1, NDST1, SLC9C1, UPB1, ABHD17B, DSTYK, SGSH, ANKRD46, PCYOX1L, PRDM5, GRIPAP1, KCTD15
Column: 41392_2023_1511_MOESM2_ESM.xlsx-E6b_Regulatory_unit_top_genes-Unnamed_1222
Caption: to various clusters using well-established sets of marker genes (Fig. 3c and Supplementary Data **1**)  Supplementary Data 1

Paper: PMC10256976 (part 23 of 42)
